Source: Rummagene, which extracts columns of genes from supplementary tables. Genes are given as human symbols even where the study used another organism, and not in the table's order.

Genes (16): PRDM15, OCA2, M6PR, KLRG1, ZNF18, DNAH9, DLGAP1, YPEL5, SLC45A2, RBP1, MC1R, EXOC2, PPARGC1B, IRF4, TYR, GRM5
Column: v1.xml-Table_1-Gene_Neighborhood

Genes (12): EXOC2, PPARGC1B, YPEL5, SLC45A2, ZNF18, TYR, GRM5, RBP1, MC1R, M6PR, PRDM15, DLGAP1
Column: v1.xml-Table_2-Unnamed_3

Paper: PMC2758927
